Gene lists read by software from the paper's tables and supplementary files (Rummagene). Names were converted to human gene symbols, whatever the organism studied; row order is not kept.

Genes (1452): ACTR3, AMOT, SLC25A3, SEC16A, CBLL1, COA7, NASP, TARS1, POLD3, MAT2A, RPSA, OLA1, FKBP3, EIF3H, NUBP1, NKAP, DUT, FEN1, KHSRP, MRPL2, CCDC50, EDC4, DNAJC8, FUBP1, CBS, TBC1D10B, NSUN2, GRIPAP1, CFL1, TBCB, SP1, FOXK2, POLR1A, KPNA2, RPL17, EIF1, PLIN3, ATP5F1A, MCCC1, PDLIM5, METTL1, SEC61B, SEC22B, MRPS2, SRSF6, RPRD1A, EIF2B1, MPST, MRI1, UQCRH, FAM120A, PTBP3, CPD, PFDN4, SRSF5, DNM2, SNRPA1, XRCC5, SMARCA5, PPP1CA, PPP5C, SCAMP3, CCDC124, GSTP1, PRRC2B, PTPN12, NNT, NCAPD2, SMCHD1, PSMC3, HMGN2, NUP214, PTMS, FAM50A, HTATSF1, PRDX2, FMR1, PGAM5, ITGB1, EIF2B5, VAPB, CSE1L, ZC3H14, SFXN4, RIOK1, MYO6, HNRNPAB, GTF2I, RPS27, NXF1, RFC4, THRAP3, WDR18, COX4I1, UBAP2, EIF5, EXOC4, STX4, RTN3, MRPL46, FDPS, GID8, IK, DDX42, YLPM1, ATP2B1, ATP5MG, USP14, CARS1, CDK12, COPB1, EXOSC10, RPL22L1, DHRS7, DDX5, STAM, CAST, TUBA1B, RPLP0, LEO1, UQCRB, CFDP1, CDK1, JPT2, PPM1G, CADM1, CHRAC1, PDAP1, AFDN, PCBP1, MAPK3, PES1, NAP1L1, DNAJB1, CIP2A, MRPS23, CITED1, RPRD1B, RPL10A, CCNT1, LMAN1, XPO5, AKAP8L, ATP5F1C, RPS6KA3, TALDO1, HSPE1, ADRM1, GAPDH, AMPD2, EXOSC3, RPL6, KARS1, H2AC21, NDUFA13, RAB14, SLC3A2, LARP1, SFXN1, RPL23, ATP6V1B2, PPIL4, C11orf98, CMC4, ARL6IP4, YWHAZ, PRRC2C, P4HB, LYPLAL1, FOXK1, SEC13, CMSS1, MRPL24, TAGLN2, EIF4EBP1, STT3B, IRF2BP1, GFER, SRRM2, EEF1A2, BTF3, NUCB1, YWHAQ, ASS1, MAN1A1, RPL8, AKAP12, TPD52, SAP30BP, RPF2, PSMD1, SUGP1, SNCA, MECR, TIMM22, DNM1L, FLNB, EEF1A1, C1QBP, GATAD2A, PRRC2A, ACSL3, KLC1, EIF1AX, RPS23, HNRNPUL2, RBM3, PRPF3, PAPOLA, DTYMK, PHB1, FIP1L1, RPS16, RBBP4, RBM17, SLC25A11, TMED4, VPS35, HNRNPK, MAGED2, HNRNPU, SRRM1, RAB18, PET100, WRNIP1, ACTRT1, SEC24B, POLR3E, WDR44, EIF4A1, LONP1, PABPC1, RPL32, PCNA, PSMC6, HSPA5, GYS1, UBE2N, ECHS1, DHX15, SLK, PRKAR2A, MRPL54, ZYX, TXN, SMC2, PFKP, IRS4, NMT1, SAFB2, POP7, PAK2, ACIN1, DBN1, WAC, FAIM, CNPY3, GPHN, EMD, HSD17B10, SAFB, SNUPN, SUMF2, DYNC1I2, HNRNPDL, RANBP2, CHCHD6, CRNKL1, TXLNG, KTN1, HCCS, LIMA1, PPP1CB, EFHD2, CAND1, HSPA14, POM121C, SART1, WDR75, RPS11, SERP1, HSPA4, BOLA2, EIF2S2, ALYREF, EEF1E1, MAP4, CALU, SMIM20, STK26, PRPF8, TMX2, COPB2, NDUFA10, RPL31, NUP35, MTHFD2, YARS1, MCM3, PSMC1, PNO1, EFTUD2, VIM, SEPTIN11, ACBD3, LETM1, DNAJC2, NELFA, RFX1, RPS27A, NDUFS1, PRKCSH, ECI2, HMGA1, PELP1, EIF4G1, PSME3IP1, PRDX3, RPL19, DIABLO, CSRP2, ATE1, RPS25, NEMP1, CYB5R3, ILF2, ARHGAP35, MEPCE, HACL2, NDUFAF2, EIF3J, SNX2, LARP7, RANBP3, TUBB4A, VBP1, RBM26, PRPF40A, COPA, ATP5F1D, MAPRE1, ATP5IF1, CCT7, DHX9, METAP2, UBE2S, CKAP4, NEFL, MTDH, MRPS31, GOLGB1, NCBP2, RNF121, FUBP3, CLPX, VPS52, TTC1, ACTG1, H2AC4, CHCHD3, SLC4A1AP, TMEM192, TMEM263, EYA3, DARS1, TXNDC5, RARS1, INA, EIF3G, PSMD2, SEPHS1, NUP153, SMARCD2, EPB41L2, SMC3, NAA50, APMAP, MPDU1, USO1, CPSF2, SET, RNF20, IGF2R, MMGT1, ARPIN, GCN1, ANP32A, PHF5A, SPTBN1, IPO5, SNRNP200, CISD1, RPS14, IMMT, ENSA, RPL15, PAICS, RPAP1, EIF2B4, ATP5MK, ATP6V1E1, TOMM20, SEC31A, TMOD3, MRPL11, CHD4, PSMC2, MEAK7, PIN1, SUB1, PBK, EBNA1BP2, MRPL49, CFAP298, TIPRL, CDC5L, SF3B3, SNTB1, AHNAK, NUCLEOLIN, SRSF9, TRIP13, NDUFB4, PMPCB, PPIA, EPB41L3, PHF6, PLEC, GDI2, GRPEL1, CAPRIN1, RBM8A, LUC7L2, IGF2BP1, UGDH, BABAM1, SPTLC2, IQGAP1, SEPTIN9, UBE2O, HSPA4L, MYBBP1A, TRA2B, MTA1, SEPTIN2, BORCS6, FLT4, TRIM28, CCDC86, ATP5MF, AK2, CUL4B, DDAH1, BOP1, ESD, FTSJ3, DCTPP1, HMGB3, NUCB2, TPM3, THOC2, SPTAN1, RPS7, UFD1, LASP1, RBM10, SRRT, MTCH2, SF3A2, PPP2R2A, BCLAF1, SAMD1, CT45A10, ARLN, ZPR1, CLTB, H1-4, UBXN4, OGT, GRHPR, SIRAL1, ATP5PO, TIMM13, HDDC3, TRMT112, TMSB4X, MCM6, SLC7A6, ZFR, RPL28, PCBP2, PUF60, NAT10, ZC3HAV1, PICALM, RPLP2, MRPL15, SMC1A, UMPS, YWHAB, NUCKS1, TWF2, MRPS28, POLR1D, EIF2A, ATG3, SRA1, HNRNPR, ESYT1, PEX19, TSPYL1, BRIX1, NUP160, EIF2S3, TUBB, ZCCHC8, TOR1AIP1, RPS28, PABPN1, S100A13, ST13, CIZ1, TRABD, MAP2K4, NIFK, RPL18A, EEF2, HECTD1, EIF5A, SDHB, ZNRD2, G3BP2, FAM3C, FASN, RAB21, WTAP, DAZAP1, RNF113A, MBNL1, HSD17B4, ALG1, PRPF38B, BYSL, LTV1, SLC7A5, RPS5, LNPK, DDRGK1, PTGES2, TBCA, MRPL4, NDUFB10, SLC25A4, CYFIP1, IGF2BP2, CAMK1, SHMT2, KIN, GTPBP4, TPM1, AURKAIP1, NUDC, GBF1, VRK1, CNPY2, NOP56, GATA6, CORO1B, SLC1A5, NCBP1, RDX, DDX19B, CAPZA1, CIAO3, EXOSC1, LUC7L, TP53BP1, CLPP, PDCD11, FDXR, PDLIM1, CLTC, METTL2A, RPL21, SF3B2, PRDX1, RCN1, PPME1, EML4, TUBB4B, SRSF10, COG3, PSMD13, HSP90B1, LZTFL1, RNH1, COLGALT1, GSK3A, RHOG, CAD, SARS1, RPS6, MRPS16, FXR1, SDF4, LDHA, MAPK1, CCDC43, TRMT10C, TMEM123, CTPS1, PSMD11, MCM4, AIMP1, CLNS1A, EIF2B3, PRCC, HNRNPA0, EIF3F, ZRANB2, PA2G4, EIF5B, RPL23A, RAB11A, ARCN1, SEC61G, DYNLL1, ETFB, LMNA, RSL1D1, VAT1, RFC2, PGAM1, GNPAT, CS, RCC1, RNF40, MRE11, PHB2, DNMT1, RANBP1, BCAS3, EP300, SPAG9, MRPL37, PTMA, EZR, VTI1A, RUVBL2, CCNB1, MRPS7, QRICH1, TOMM34, ACAA1, PDIA3, PDIA6, COA6, CSTF2, GLG1, ADSS2, H1-10, HNRNPA2B1, RRP12, ZC3H4, POLR3D, DTD1, PCNP, CEP170, YTHDF2, PSPC1, LRRC47, ATP6V1A, RBM14, MRPS14, ZNF326, RPL34, G3BP1, SNW1, SRSF11, RPS3, TMPO, FKBP7, PMF1, TP53RK, RFC1, LYAR, FAF2, PDCD6IP, DFFA, NHERF2, TRMT1L, HSPA6, PDS5A, RBM25, GORASP2, TRIP6, PTPN23, PDCD5, PRPF38A, PRPSAP2, STRAP, SMARCE1, IGF2BP3, GSTK1, PYCR2, RABAC1, TMX1, DNAJA2, EIF3I, OSGEP, CCAR1, TACC3, DCPS, EIF4G2, ACAT1, BSG, RAB7A, CLTA, SUGT1, NUFIP2, TUBA1C, WASF1, CKB, PSMD3, ATP1B3, DOCK7, SNX6, ACTR2, LARS1, RPL5, TBCE, MANF, RPL7, CD2BP2, CMC1, RBM34, CLPTM1, NSDHL, DARS2, TWF1, DRG2, EIF4E, BCCIP, SEPHS2, CCT8, NVL, VCP, SRPRA, KIF5B, ATP5F1B, ILKAP, MYH9, NEK9, FKBP4, SPART, TMED9, CTTN, LSR, NEFM, RPP38, MATR3, FRMPD3, UCK1, PFAS, TRMT6, RPN1, HIBCH, PPP1R14B, CNP, SLC25A6, FLNA, EEF1G, RPL7A, TMEM165, POLDIP3, ATP1A1, ACTC1, SLIRP, MRPL47, MARCKS, SF1, MCM7, MRPL40, ATP5PD, CTNNA1, PARK7, NSF, RPS26, DNAJC9, API5, RFC5, MRPL12, HSPD1, HARS1, AK1, COX17, STOML2, VDAC3, SDCBP, RPS4X, KDM3B, NUP98, ZNF598, MSH6, RPL4, PARP1, RPRD2, AIF1L, CCT6A, COX5B, RPL22, UBE2C, ERLIN1, PDS5B, GDI1, SYAP1, GNB1, IFT27, BET1, RBM42, TRAM1, HIRIP3, LDHB, CAPZA2, VARS1, TASOR, HSPA9, TRIR, HSPA8, GART, PYM1, IDH3B, ESYT2, CCAR2, SRP19, RPL27A, RRP1B, GSPT1, MGARP, STRN, SRM, DNAJA3, NDRG3, CLUH, USP9X, RPS21, RNMT, HNRNPA3, RPS15, RPL29, ALDH18A1, IDH2, ZFPL1, THTPA, ROCK1, NUP93, CMKLR2, C1orf35, AHSA1, ACTR1A, WDR77, RPL24, ATP2A2, SON, JPT1, SNX5, SKIC8, RPLP1, SND1, YES1, PPIF, ATXN2L, SSR3, SEPTIN7, RNPS1, AP1S1, HMGN5, DYNLRB1, AFG3L2, PPA2, HMOX2, WASHC2A, BRD4, TPM4, HSP90AB1, DDX39B, HMGB1, RPS12, EEF1B2, BLVRA, HSP90AA1, DDX46, CARM1, UBXN7, CIRBP, DCTN2, LSM14B, RNASEH2B, PATL1, DPF2, CHMP4B, OTUB1, EXD2, HP1BP3, DYNC1LI1, REEP4, SNRNP70, EMC4, RAB5B, PLS1, UBA6, TTLL12, FBL, MRPL55, YBX1, ATP5ME, DBNL, CWC15, BCAS2, SEC23IP, SRP68, UBAP2L, IRF2BP2, SQSTM1, PAWR, HNRNPD, ADH5, SNX27, NFATC2IP, ANKFY1, TUBB6, PFKL, ACTB, GFM1, STXBP1, AP1G1, DKC1, SRPK2, MAP2K2, PRPS1, KPNB1, YBX3, MRPS22, H2BC12, BRMS1L, TXLNA, ETF1, NOMO3, HNRNPA1, RAB5C, UCK2, FARSB, GOSR1, WBP11, GNL3, LMNB2, SSB, EIF3M, PET117, PSMD4, EGLN1, RPS20, ATP6V1H, SLC2A1, H2BC26, QARS1, GLA, NAA10, DSP, ALKBH5, TPR, PSME3, AARSD1, ACADM, CARHSP1, CAP1, AP1M1, YWHAE, AGFG1, UBA1, CDC73, ERH, HMGB2, LAP3, SF3B5, DDX17, INTS3, MICOS10, NTMT1, ANXA6, PAFAH1B2, RPL9, VAMP3, ALDOA, SAR1A, TIMCC, MRPL14, ZC3H11A, SMN1, SARNP, EDC3, KHDRBS1, HDGF, RPL27, PDCL3, SNRPD3, RAN, NCAPH, SNRNP40, HSPA12A, AKAP1, DDX3X, CACYBP, G6PD, USP5, METAP1, DPH5, NDUFB1, ACOT7, ACO2, PPP4R2, SEC61A1, TRAP1, ATP5PB, RPS8, GAPVD1, RPL18, SCAMP1, GLMN, HIGD1A, PUS1, PQBP1, HCFC1, CCT2, LSM12, PYCR1, RNASEH2A, DNAAF5, ANXA5, KLC2, RPS10, SF3A1, ATAD1, ENY2, GTF2F1, HYPK, NAPG, BCOR, RIF1, BCAP31, NTPCR, FKBP10, NACC1, PDHA1, SHTN1, PPWD1, EEF1D, PDHB, PPP1R12A, EIF3L, PHGDH, TMSB10, EPB41, HSPA1A, PPM1F, NOP2, UBA2, NHERF1, RPS24, PFDN1, FKBP5, ITPA, XRN2, BASP1, PTBP1, RBM28, NDUFA7, IPO9, RPS13, HEXIM1, RPL3, PFDN2, WDHD1, CHMP2A, TECR, MIA3, BUB3, RPL35, SSRP1, COPZ1, APEX1, PPP4R3A, NSA2, RPL10, GRWD1, CPSF1, GALNT2, ARFGAP2, WDR43, TMED10, SNAP29, DDI2, SMTN, YWHAH, DYNC1H1, CKAP5, MTREX, POLR2B, EIF3A, COA4, ADD3, ERCC6L, TRMT1, NOP16, PRPS2, OTUD6B, RBBP7, PKN2, ACLY, ABCE1, PSMD12, OGFR, LRRFIP1, TPD52L2, FARSA, TIMM50, LRPPRC, SFPQ, CSTF2T, SRP72, TMSB15A, IRGQ, GLUL, SNAP23, RBM33, TCP1, CCDC12, HGH1, FUS, RPS19, SLC25A5, CCT3, SRP54, FKBP15, ZMPSTE24, SERBP1, AARS1, RPL26, PPP1R8, RNPEP, PMM2, RPS27L, CHERP, SAE1, GMPS, RRBP1, DDX20, U2AF1, TES, PDXDC1, PLS3, GPD1L, SF3B1, PPA1, TLN1, SUPT5H, BAG3, SLMAP, HNRNPUL1, GLUD1, DUS3L, NONO, ALDH9A1, PDLIM3, ALDH6A1, CLASP2, CCT4, MRPL22, TVP23C, PRPF19, FAM162A, PLEKHG4, OAT, PAK4, NDUFA8, MRTFB, ARHGDIA, SUPT6H, CAPZB, UBXN1, DNAJC19, PSMD14, IDH3G, SRPRB, ZFP91, CDV3, ARFIP1, SNX1, USP10, COPG1, UBR4, ARF4, MCM2, TCOF1, SAMM50, SETD3, HAX1, PRKDC, ENAH, SF3A3, NOC2L, LARP4, MRPL42, KIF2A, CDC37, RTCB, SLC25A22, RBM39, EIF4H, TRRAP, IMPDH2, SCO1, APRT, ADK, PAM16, RBX1, GRSF1, MAPK1IP1L, COA3, RCC2, RTN4, TCEA1, TIMM44, EDF1, NHP2, TPT1, PPP4C, DPYSL5, AKAP8, POLR1G, GAMT, SEPTIN8, RAB5A, ARID1A, DCTN1, LAMP1, HSDL2, PAFAH1B3, RBM27, M6PR, MTHFD1L, DPY30, P3H1, NANS, FRA10AC1, AHCY, WDR70, DGKQ, XPO1, GFUS, NAA15, SNU13, RGS10, RABL6, U2AF2, UQCRC2, NUP88, LSM14A, HNRNPH1, ATXN2, C8orf33, PRPF6, DCXR, MARCKSL1, KCTD12, GALK1, TUFM, MAP1B, TRAPPC3, RNASEH2C, PNPT1, NUP50, OPA1, MCM5, RALY, MRPS18B, CPOX, RPS17, IARS2, OST4, SZRD1, AP2A1, RPS9, THOC7, UBA5, RCN2, EIF2D, ELAC2, ATIC, MFAP1, RRS1, CPSF7, CCT5, ILF3, TBL2, CSDE1, STIP1, PRP4K, POLE3, DDX21, TP53I11, CLINT1, SRSF2, DSG2, NSFL1C, CALR, ZC3H18, PPP6R3, TRA2A, RPS15A, FHL1, WAPL, PTDSS2, C1orf52, CNBP, EIF3E, ARL6IP5, PRDX4, SDHA, RRP15, MCCC2, EIF4A3, CHCHD2, CCDC6, PCM1, HDAC2, GADD45GIP1, RAD18, ACAT2, EIF3C, MTPAP, LIMD1, CTNNBL1, PNN, SLC16A1, RPS2, GNAI2, MRPS17, CPT1A, XRCC6, DCTN5, MCMBP, TCERG1, CPNE3, SRP9, NFS1, CANX, MSN, KRT1, RACK1, MARS1, MDH2, PPP1R11, MPI, HDLBP, ALDH7A1, NDRG1, DLGAP5, HNRNPC, MAP2K1, IARS1, TSR1, POLR1E, SCD, ARHGAP17, LMNB1, EIF2S1, ATG9A, CDKN2A, STUB1, H2AZ1, TFRC, H2AC20, TOMM40, STMN1, PSMC5, SART3, HSPH1, DDX1, NAP1L4, RB1, MFF, RPN2, VAC14, TARDBP, SMARCA4, RPL13, PSMC4, DDX39A, PRDX6, CHMP2B, RPS3A, MTHFD1, DDX19A, CLPB, NOP58, CALM1, DDX18, ATAD3B, SEPTIN6, RAB3GAP1, DHX16, PSMA1, RPL11, ABCF1, LLPH, FLYWCH2, PKM, BTF3L4, U2SURP, RPS18, SYMPK, RPL14, METTL3, CASP3, NKRF, PLP2, CMPK1, EIF4B, ABCF2, NFXL1, NPM1, DDX6, FAM107B, EXOSC5, SF3B6, H1-2, RYBP, RANGAP1, HNRNPM, EPRS1, USP19, ENO1, TST, TJP1, EIF3D, DHX38, CLIC1, SH3GL1, RPL12, SFSWAP, DBI
Column: AN-150-D5AN00557D-s001.xlsx-S1-1-Unnamed_1

Genes (1176): RPL23, UMPS, SNX5, MPG, DNAJC8, DDX6, TSFM, RPL9, PCBP1, GFUS, UPF3B, AKAP12, C1QBP, EIF3L, SNAP23, CNP, AIMP1, RPL27, SP1, ARFIP1, BTF3L4, TRMT1, TACC3, MEPCE, ATP5ME, P4HB, RAB2A, MRE11, CLPX, EPB41L2, YBX1, STMN1, TMEM165, TMED9, PPP1R8, YWHAQ, ANKFY1, VIM, MIEN1, LLPH, CKAP4, ZC3H14, SET, MRPL54, DDX27, ANXA5, CDKN2A, STK25, ADH5, NOP56, SZRD1, RNH1, RGS10, JPT2, RFC1, PKM, RPL21, PYM1, XPA, HNRNPA3, RBM8A, CSE1L, ENAH, THOC2, HMGN2, NNT, HP1BP3, NOMO3, SNAP29, RAB1B, CANX, LIMA1, YLPM1, ATP5F1B, RPL35, RAB5A, CISD1, CIAO2B, H2BC5, DSTN, C1orf35, RPL22, IARS1, EMG1, CYRIB, RAN, YTHDF2, ATXN2L, CLNS1A, CRKL, CNPY3, LNPK, C11orf98, ABCE1, FKBP5, KHDC4, WDR18, PPP1R12A, MDC1, GNB4, RRP1B, MTDH, LBR, CHMP2B, RBM39, MAPRE1, TCP1, IMPA1, TRIP13, PDCL, MAP4, STAM, EIF3M, SEC62, SAFB, SRA1, SLC35A4, TWF2, MFAP1, SMARCC1, GSPT1, RPLP1, MTREX, DENR, EXOSC7, CIP2A, PDCD5, BRIX1, VCP, MICOS10, NDRG3, TCOF1, EMD, DSP, HSPA5, YWHAH, NEFM, SLC4A1AP, HMGA2, CCDC6, PAG1, TRABD, ZCCHC8, MARS1, SF3A1, POLR1G, GFM1, CIRBP, SRP68, LSM3, ILF3, HDLBP, ARHGAP17, UBAP2L, PAICS, IARS2, SETD3, CD2BP2, CCT8, VAPB, RABGGTB, INA, FASN, SEPTIN8, UBE2S, DAP3, PGRMC1, SLC25A11, MPDU1, MRPL4, HDDC3, RAB1A, MEAK7, LIMD1, SERBP1, SLC12A2, CAP1, RPSA, COPA, RNF20, ZMPSTE24, BASP1, HACD2, RIOK2, SCML2, MBNL1, SFXN4, MTHFD2, ANKRD17, ATP5PD, ATP1A1, WBP2, VTI1A, CDC73, ZNF207, RNASEH2B, THOC7, SEPTIN6, RPL12, STRAP, NAP1L1, TRMT1L, MCM6, MCM3, AK1, SEC22B, TPM3, TAGLN2, NXF1, IGF2BP1, CCT3, FTSJ3, IMMT, ALDH6A1, SSB, SPEN, DCTN2, HNRNPA2B1, SMARCA5, POLE3, CACYBP, DBNL, RSL1D1, POLR3D, RNPS1, NPM1, SARNP, LAP3, FMR1, ATP6V1H, CBS, STX4, USP9X, PPP1R14B, SORD, TCEA1, HSPE1, ENO1, GPKOW, TPR, WBP11, PDCD6IP, SLC25A5, PRDX1, RPS4X, ATXN2, WTAP, VARS1, MYL6, NDUFAF2, PTPN12, QARS1, LEO1, DDX1, SAMD1, RCC1, NDUFA7, FKBP15, MRPL47, DDX5, WAC, ATP5MF, SYAP1, RPS15, NAPG, GMPS, PAWR, ASPSCR1, PAK2, HSPA12A, TMX2, MRPL14, DCTN4, H4C1, POLE4, YES1, DBN1, RPS17, DNAJA3, TXLNG, RAB18, UQCRH, SCAMP3, NOSIP, DYNC1LI1, NUCB2, KTN1, PPWD1, RPS8, DDX19B, NAA50, RPS13, SRSF6, RPRD2, GTF2F1, SEPTIN2, GDI2, METTL1, AFG3L2, TOM1L1, PDS5B, SUGT1, RABGAP1, SEC61G, NOTCH2, HAX1, TSPYL1, GALK1, SNRPD3, GLS, ACTR2, GBF1, NAP1L4, GNB2, EIF2A, PPM1F, SMC2, GEMIN2, RPL11, COA7, ARL6IP4, SAE1, HTATSF1, APEX1, RPS12, SH3GL1, ALYREF, USP10, RARS1, MAP4K4, APC, POLR1D, SART1, THEM6, RNF40, ATP6V1B2, CALR, TWF1, CLIC1, EIF3C, DNMT1, RPL23A, DNAAF5, DGKQ, OGFR, USO1, DHX15, PPP4C, LMNA, NUFIP2, DYNLRB1, H1-4, TBL2, PSMD14, PRP4K, SRP72, PRRC2A, PA2G4, SRPK1, TMPO, DDX54, ELAC2, PSMD12, CAPZA1, TP53RK, DDAH1, FEN1, API5, CMKLR2, FIP1L1, NUP214, COX4I1, CCT6A, TMEM35B, RNASEH2C, SRRM2, DPY30, AMOT, PSME3IP1, GCN1, TRA2B, MAPK3, MRPS5, POLDIP3, HNRNPH1, SRSF5, C1orf52, NARS1, ARHGDIA, RPS19, WASHC2A, MRPS7, RAB5C, APRT, HDAC2, PCNP, RPL19, NOLC1, WDR44, GORASP2, PDCD11, DIABLO, TOMM40, POLR3E, DDX3X, RDX, CCT4, PUM1, GNL3, HSPA8, ALB, H1-2, CDV3, SNU13, NDUFB6, SNRNP70, TPD52, PDXDC1, RBX1, BET1, FAM120A, FXR1, PMF1, NTPCR, CNOT12, DDX46, NAT10, GNB1, STRN3, RANBP2, DNM1L, RPL10A, EEF1G, ZPR1, GLG1, MYO6, YBX3, EIF2S2, KIAA1143, NDUFV1, KDM3B, BCLAF1, RABEP1, ZFP91, CLUH, CHMP2A, CKS1B, TMED10, SMN1, NDUFB10, CTR9, SNRNP200, SKP1, EYA3, DDX42, NUP153, MRPS16, ABCF2, PTBP1, RBM27, ALKBH2, SLTM, CCDC12, PDHX, RTN3, JPT1, HNRNPA1, CLTB, HMGN5, PRPF38B, EIF3D, UBA2, EP300, RBM28, NUMA1, RPS7, PLA2G4A, RAB3GAP1, MSN, COA4, UGDH, SLC25A6, RABAC1, SF3B1, RPL18, H1-3, TFRC, FUBP1, ARCN1, TASOR, PCBP3, NUDT21, PRPF3, KHSRP, PNN, EDF1, SPTBN1, ALKBH5, HSPA14, SF3B2, SLC7A6OS, RAB11B, PALLD, PSMD4, ADSS2, PRPF6, BUB3, RBM17, WIPF1, PRPF40A, PRMT5, TRMT112, GPHN, RBM25, IQGAP1, PTMS, TMSB10, PUS7, SYMPK, PPIE, SUGP1, ACTBL2, DNAJC19, SART3, MRI1, NTMT1, NUP98, EIF4G1, THUMPD1, RPS10, SLC16A1, XRCC6, SCAF4, ATP5F1A, NEFL, COA3, CLASP2, CWC22, MDN1, ZRANB2, EIF2B5, DDX20, RBM33, IGF2BP3, MTCL3, RPL13A, OST4, EIF4EBP1, SLK, COLGALT1, IRF2BP1, NUP50, PHF6, ATP5F1D, ARID1A, MYH10, KHDRBS1, MRPS22, EPB41L3, AFDN, CAND1, DNAJC7, RPS6, SRP9, ERLIN1, RPL6, TXLNA, PARP1, MYEF2, DBT, ZNRD2, VAMP2, DNAJB11, RPL4, SRRM1, MRPS17, SMCHD1, CAPZA2, STRN4, SUPT5H, SEPTIN11, PAFAH1B3, STRIP1, PSMC3, SF3A3, SNX6, CTNNA2, UBXN7, DHX9, ATIC, UBA6, PPP3CB, MZT2B, NUCB1, RPN1, EIF3A, WDR77, ABCA12, TALDO1, RAVER1, UBE2N, DNAJC2, LETM1, LRRFIP1, CWC27, CARHSP1, UBA1, IRF2BP2, RYBP, PPP5C, ATAD1, RRBP1, EIF4EBP2, DARS1, GATAD2A, ZFR, UBE2Q1, RFC4, CAD, PPP2R2A, SMC1A, FARSA, EIF4A1, GLUD1, TMSB4X, ADAR, PELP1, ACLY, DNM2, CDC37, PIN1, COA6, RRS1, CCT7, EIF3G, SEPHS2, RANGAP1, SLC2A1, ATP6V1E1, NDUFB4, NUDC, WDR43, SRPRB, DHX38, RNASEH2A, FOXK1, DDX19A, HSPA4, RPL18A, NCAPH, MORC3, PTMA, YAP1, STX17, RIOK1, DCPS, MRPL40, CLPTM1, CLTC, MATR3, TFG, STOML2, IRS4, RPL7A, YWHAE, ADD3, TP53BP1, HMOX2, XRCC5, CYB5A, DUS3L, ENSA, S100A13, OGT, U2AF2, EIF4E, PRPF19, RPS6KA3, COPB1, VPS35, TOR1B, ETFB, ACTG1, TIMM13, ATG3, ZC3HAV1, KCTD12, ATP2A2, ETFA, MYBBP1A, MRPS31, KIN, PPA1, DDX17, RPS18, USP14, ARPC5, GON7, RNF7, ALG1, AHNAK, POLR2H, PRDX2, RPS20, PABPN1, RPL17, DNAJC11, EEF1D, NELFE, HNRNPUL1, KLC1, GPD1L, FAF2, SMC3, EIF5, HNRNPC, PPP1CA, FKBP3, LYAR, PDIA4, MRPL55, RBBP4, MRPL42, RPL28, MDH2, CHORDC1, RPS3A, PSMD2, SMARCE1, MIA3, IGF2BP2, SAR1A, SLC3A2, RPL5, EIF4H, SQSTM1, COX17, TOE1, EXOSC1, HSPH1, ACTB, DYNC1H1, FHOD1, TSR1, H3C1, DKC1, CSTF2T, HSP90B1, HSPA1A, RPL10, FHL1, KIF5B, RPL26, PATL1, EPS15, LMAN1, MAGED2, DYNLL1, H1-10, CTTN, HNRNPD, NKRF, EZR, ACTR1A, HCFC1, LARS1, ATG9A, THTPA, ZNF598, U2SURP, PICALM, UQCRC2, MARCKSL1, SPTY2D1, STIP1, COX6B1, AKAP1, SF1, FLYWCH2, NONO, RAB11A, RTF2, WDR70, CMPK1, HCCS, TCP11L1, TMOD3, VDAC3, HSD17B4, AP1S1, BAX, CS, RTN4, PHAX, TLN1, NKAP, RPL13, DUT, MCM2, KIF11, SRSF2, PHGDH, GART, MAPK1IP1L, C9orf78, ABCF1, PET117, ATE1, HNRNPA0, VBP1, GFER, EIF3E, CKAP5, KPNA2, PDAP1, ARGLU1, SCYL2, MAP2K2, PDS5A, NOP58, VAT1, MCM7, EIF4B, NDUFA8, PRRC2C, RPRD1B, TBCE, SRSF4, SFXN1, RALY, NMT1, COX5B, FUBP3, MPHOSPH6, METAP2, PMPCB, RRP9, EIF5A, TOR1AIP1, UBXN1, PDHB, DIAPH1, LDHB, OGDH, HNRNPM, HDGF, SEPTIN9, PRPS1, EIF3J, PRDX6, TIMCC, NUCLEOLIN, RTCB, GLA, POLR2M, EIF1AX, SUB1, MANF, HYPK, SNW1, RPL8, GRHPR, CPSF7, CRNKL1, TUFM, SON, DNAJA2, RCC2, DHX30, BYSL, SAFB2, NAA10, POLD3, PRKCSH, CDC42, RIF1, ANXA6, PDLIM3, DDX39B, PRCC, PTGES2, CWC15, BOLA2, VRK1, PLEC, CTNNBL1, THRAP3, PSMC5, PGAM1, CCDC43, ARPIN, AARSD1, NUBP1, GTPBP1, POLR2A, SND1, SFPQ, TMSB15A, PFKP, GAPDH, IRGQ, SUPT6H, GATAD2B, SHC1, PSMD3, CREBBP, PSIP1, NDRG1, MCMBP, COG3, TRIR, NHP2, PTBP3, HSPD1, EPB41, ALDH18A1, BACC1, FLII, ACO2, PCM1, MAP2K4, MCAT, SUMF2, LMNB1, SCAMP1, PRKAR2A, SLC25A4, NASP, RNF113A, NSUN2, RPLP2, PNO1, CCDC124, CARM1, GAPVD1, AK2, HDGFL2, SMTN, IGF2R, GLMN, RPS11, EEF1A1, FAM107B, ADRM1, CCT2, RPS21, SERP1, GRPEL1, MSH6, PSMD11, EBNA1BP2, AMPD2, CKB, U2AF1, PWP2, DYNC1I2, SNRPA1, LIN9, BRD4, TBC1D10B, UBXN4, SEPTIN7, OLA1, SMC5, PPP1R11, CALM1, CAPZB, HSPA9, CHD4, CCT5, CPNE3, ZW10, RPS9, EIF4G2, CAST, DOCK7, AKAP8, NHERF2, LARP1, BTF3, EFHD2, FAM50A, DNAJB1, POP1, HSPA4L, FKBP4, LUC7L2, HIGD1A, ARHGEF2, SNRPD2, RFC2, CLINT1, PEX19, PRKDC, HSP90AB1, TPD52L2, TOMM20, LRPPRC, EPRS1, CCDC86, PLCB3, NOP16, AKAP8L, WDHD1, LRRC47, HNRNPDL, PSMC4, TRIM28, ZNF346, EXOSC3, PPIL4, GTF3C5, STAT1, RPL7, TARS1, CFDP1, NUP88, PCBP2, SLC1A5, WRNIP1, RAB14, PDIA3, SNX2, GTF3C4, EIF2B4, IDH3G, MRPS2, RANBP1, PPME1, GTF2I, EIF5B, RPS5, COPB2, PPP6R1, CPSF1, MAP2K1, ADK, MCM5, RPL3, TIMM8B, SMARCA4, CDKAL1, ZC3H18, CDC26, SRSF9, ZBTB21, NCBP1, RUVBL2, DDX50, HNRNPK, TOMM34, PRPF8, SSRP1, SPART, IWS1, RPL27A, KLC2, ZC3H11A, CHCHD3, PBK, POLR2B, QRICH1, TUBA1B, MARCKS, RPS28, FLNA, MRPL15, TBCB, CNPY2, MTHFD1, PDCL3, PPIF, YARS1, RPL15, CHCHD6, CTPS1, MCM4, TRMT6, HMGB3, KARS1, TRIP6, NSF, MYH9, USP5, HNRNPLL, RPL29, TUBB, MRPL24, NAA15, NUCKS1, ACIN1, AURKAIP1, RAB21, RRP12, UBE2C, RFC5, FUS, DDX47, DDX39A, H2AC18, SRPK2, ACSL3, HSD17B10, PPM1G, IPO5, GYG1, RPL34, PFAS, TIMM22, PSMC2, SF3A2, CCAR2, TUBA1C, RPS14, SPTAN1, SNX3, GSK3A, TXNDC5, FKBP10, SF3B3, TPM4, PTDSS2, MCCC2, NELFA, POLR1C, HMGB1, TSG101, RAD18, ACAT1, HEXIM1, RCN1, RPS3, TAF15, CORO1B, TBCA, ETF1, TRA2A, BAG3, SF3B5, IK, ERH, EEF2, RBM26, G3BP2, UCK2, EFTUD2, BABAM1, CALD1, HNRNPU, PRDX3, DTYMK, RPS24, RBBP7, HSP90AA1, FBL, BPTF, DR1, MRPL2, SHTN1, PABPC1, ARPC5L, RPL14, CDK1, PSME3, GLUL, EIF3B, TRMT10C, ZC3H4, UBR4, POLR1E, PCNA, AHSA1, DDX21, APOOL, TKFC, HARS1
Column: AN-150-D5AN00557D-s001.xlsx-S1-2-Unnamed_1

Paper: PMC12394793
